Paper: PMC10265985 (part 3 of 28)
Gene lists read by software from the paper's tables and supplementary files (Rummagene). Names were converted to human gene symbols, whatever the organism studied; row order is not kept.

Column: pnas.2300052120.sd15.xlsx-Astro_II-GeneId
Caption: Dataset S15 (XLSX)  Click here for additional data file
Genes (383): ARHGAP5, SORBS1, JUND, DUSP1, ECE1, DAPK1, TNS1, ECPAS, GUCY1A1, PDE4D, GYG2, NRXN1, CRISPLD1, GRAMD2B, CPLANE1, SYTL4, ITPKC, MAPT, GFAP, PTPRK, TAFA1, HSPH1, SLC13A3, SYNPO2, GRIP1, ARHGAP39, DNM3, AP1S2, KCNN3, PRKN, SEPTIN9, FRMPD3, RBAK-RBAKDN, PHLPP1, CACNB2, PLCE1, CCNH, RFX4, DGKD, SGK3, TRIM22, SLC14A1, HMGCLL1, FNIP1, LAMA4, UNC5D, SLC1A2, ADAM12, FABP7, MAP1LC3B2, VPS35L, SLC25A33, SERPINH1, PWWP3A, CAB39L, AQP1, IGDCC4, HIP1R, MAN1C1, CACNA2D3, PPP3R1, TTC7A, OSMR, RETREG1, ADCY2, CP, CYP51A1, IRS2, PTCHD1, DIPK1A, PRELID2, PFKFB2, CFI, PRSS23, ITPRID2, NSD3, OGA, GALNT15, IRAG1, TCF4, PDE8B, TLE1, ROR1, NTRK3, IGFBP7, HS6ST3, FMR1, SDC4, ACTN1, MYO5C, C1R, BABAM2, ELL2, SOX9, ANXA11, MAOB, LAMA2, SAT1, MCC, AR, SLC9A9, CLIC4, GRIN2A, BRINP2, NPAS2, LRRC8A, PTGES3, RBM26, SLC38A1, PRMT2, PRXL2A, ATP9A, ITGB4, ALCAM, NTM, ANKFN1, PIRT, PPM1E, DSCAML1, DGKG, TAOK3, METTL2B, PCDH9, RFTN1, CRPPA, ST7, GABBR1, MT1X, SHROOM3, PLEKHA5, MED12L, PAM, GRID2, LRP4, PIK3R3, TMTC1, SLC35F1, PRR16, DST, SORT1, HS3ST3A1, LHFPL6, GASK1A, MOB3B, ADGRB1, LSAMP, TTN, MGST1, NHSL1, DPP6, ZNF708, NRP1, HSPB1, EIF4E3, GRIA2, AFDN, ATP2B2, ITPKB, HERC3, ENTREP2, VAV3, SMOC1, LRMDA, MGAT4C, HS2ST1, MIGA1, OAF, EPS8L2, ERBIN, SPART, CAMK2D, COLEC12, HSPB8, SNORC, KIAA1755, KCNJ3, RYR3, GNA12, PHYKPL, MRTFA, AHDC1, VIM, ARMH1, CHI3L1, TRIO, MATN2, ZZZ3, ZFYVE28, CTXND1, LARGE1, STK40, GALNT13, LRRC4C, PDE1C, ADGRV1, KAZN, LEPR, NKAIN4, PPP2CB, PPP1R3C, NFASC, SHANK2, LYST, HSD17B12, OGFRL1, PDE7B, ARMH4, MTSS2, PRKX, ALPK1, AOPEP, ABI3BP, CADPS, MSI2, ZDHHC14, PTH1R, FSTL5, NCOA7, KNOP1, MACF1, ADAMTSL3, CERT1, ME3, TENM4, NTRK2, TAFA5, INSYN2B, DCLK1, P4HA2, NSD2, C1RL, DGKB, KCND3, CALN1, UGCG, FTH1, HSPA1B, ILDR2, SESTD1, IFI44L, BICRAL, MSX1, ST6GAL1, SCN1A, ANKDD1A, FRMD5, TXNIP, DAAM2, ABCA3, IER2, TAFA2, MAP3K14, KCND2, TPT1, CHD9, ADGRB3, HSPA1A, COL21A1, GRM3, NOD1, RASGEF1B, SERPINA3, MAPK4, CACNA1C, ALDH1L1, DOP1A, JAKMIP1, ZC3H11A, MYRIP, SMC5, BCL6, LDLRAD3, SAMHD1, LIMK2, CARMIL1, HKDC1, NFIB, SEPTIN7, CALM2, TSHZ2, DGLUCY, COP1, HSPA4L, ZFAND5, RASGEF1A, CD99, COL4A2, HILPDA, TANC1, ZNF609, GPR75-ASB3, CADM2, FMNL2, CD44, CA8, OSBPL11, KCNN2, BNC2, HMBOX1, FKBP5, ARHGAP10, COL5A3, SCG3, SH3GL2, TOB1, NIPSNAP2, TPD52L1, MRTFB, IFI44, CTNNA2, TRPM3, ARHGEF3, TPST1, XKR6, IDI1, PARP8, ZIC1, ST3GAL1, MYLK, SLC16A9, FAM107A, H3-3B, STIM2, PLCB4, YTHDF1, RELCH, SEMA5A, SPARCL1, SREBF1, C3, TASOR2, VAT1L, DPYSL2, HMGCS1, CLEC16A, ARMH3, PHYHIPL, PDZRN3, PATJ, DNAJC6, MARCHF3, PCNX1, WIF1, VCAN, XAF1, GRIA1, SEPTIN11, SLCO3A1, BRINP3, L3MBTL4, RASL12, CCDC85A, SOX2, CHST9, CNTNAP3B, KCTD7, PLSCR1, CFAP47, TUT4, ARHGAP24, HPSE2, SLC24A4, DAAM1, TMBIM1, ANGPTL4, FGD4, RALGDS, TIMM23B, LRRTM4, DNAJB1, GASK1B, PLCG2, CSGALNACT2, PDE3A, ST6GALNAC5, CHST6, AFF3, TENT2, NLGN1, HIF1A, RCAN2, ETV1, FAM20C

Column: pnas.2300052120.sd15.xlsx-OPC-GeneId
Caption: Dataset S15 (XLSX)  Click here for additional data file
Genes (461): C9orf153, GSG1L, RPL37A, TIMP3, MAP2K4, CD63, RPS15, TAFA1, THSD7A, AKAP19, TASOR2, PPP1R15B, PHF2, RCOR3, HSPD1, GRIK2, RUNX1T1, NPL, KCNMB2, HNRNPA2B1, RALGDS, NUDC, SLC24A2, IL17RB, DLG2, FERMT1, GLRX5, GALNT2, MTSS1, IFI44, GTF2F2, TUBB2B, NUCB1, FBXO31, NT5DC3, ADAM9, RASSF4, CCDC7, RELCH, SUGT1, LRIG1, BICRAL, NACA, KIF19, LANCL2, SPATA6, OAZ1, CFL1, UBXN2B, ZNF521, UBE2B, BEX1, NTNG1, PROX1, CCDC14, RPS2, HSP90AA1, KAT2B, FADS2, SSH2, STIP1, LRRC3B, TMEM229B, ZNF24, DPP6, TVP23A, KCND2, EIF2B5, OXR1, GABRB2, PEX5L, L3MBTL4, CHST9, CLU, OSBPL1A, P4HA2, UBR2, CYLD, CBFB, FGF12, EEF2K, KCNIP4, HSPA8, TAFA5, RANBP17, TLN2, CDH19, TECR, LUZP2, PRDX1, ZNF462, IGSF21, CNTN6, MBOAT7, NEGR1, TANC1, KCTD16, NEDD9, IL6ST, ABHD6, NTM, TBPL1, PMP2, ATP6V1C1, FTL, CACYBP, SH3RF3, EIF5, SCD5, HNRNPF, XYLT1, FOXN2, DOP1A, ARHGEF10, PARP9, PLOD1, DNAJB6, XPO1, LRRC8D, CHST8, TNFSF13B, CALN1, RPL15, KCNQ2, GTF2IRD1, SERINC5, HSPA1A, DIP2B, UBC, PRKN, SMOC1, WDR7, TSEN15, HS6ST3, HSPE1, NAV3, C17orf67, ALDH1L1, YY1, PHYHIPL, BEST3, MAPT, PAPOLA, CCT4, OPA1, ANKRD36C, IBTK, USPL1, TNK2, MORF4L2, SNX4, ACACB, GPM6A, DNAJB4, DNAJC7, CNTN5, SLC25A36, ZC2HC1A, GRIK3, SCN1A, AZIN1, PLOD3, ITGA8, MGLL, STAT1, SPOCK3, DNAJB1, UBQLN1, RPSA, HSPB1, HSD17B12, RPL7A, ZNF516, BCR, LUC7L2, HSPA9, CSMD1, HLA-A, KSR2, PTPRD, UPP2, ASIC2, AUTS2, SNAP23, UBR1, CAMK2D, HSPA4L, OPCML, ZEB1, MTCH1, NALF1, ZNF385D, AHCTF1, SEPTIN7, GDAP1, TAOK3, GRM5, FKBP5, ZNF708, EEF1A1, HLA-C, IFI16, SGCZ, SLC16A10, GNAS, ITGB3BP, GRID2, CAMTA1, CWF19L2, RNF10, CNP, CARS1, FEM1C, ANKS1B, OGA, LHFPL3, FTCDNL1, NAV1, RPL28, PUM3, PPID, DIP2C, SPOCK1, MYO9B, TRAF6, BCAN, PLAAT1, NKAIN3, MAMLD1, CRISPLD2, LRPPRC, RIMS2, SLC4A10, EDIL3, B2M, RIC1, MINPP1, INPP5A, DLGAP1, RPL18, NUP42, ABCC8, ZMIZ1, INTS10, NOP56, ZSWIM6, PCNX4, UBB, NOP58, AGMO, RAC1, BMERB1, NCOA1, VIPR2, SLC3A2, ZDHHC14, CHORDC1, SOD1, RAB31, ALK, SH3D19, CA10, AOPEP, TPST1, CCDC59, EWSR1, EIF4G2, ANK3, NEO1, PPIP5K2, TIAM1, GNA12, MARCKSL1, TCP1, FKTN, CNTN3, ZFHX3, GPNMB, ABHD3, MRTFA, ZNRF3, PLCG2, ZC3H15, BARD1, DGKG, PREX1, REV3L, SYT16, RPS19, TARS1, SORBS1, DPF3, CAP2, DDX5, SARAF, KIF3A, PMVK, STOX2, FXR1, EPN2, GOLGA8B, ZBTB7C, ELOVL5, MAGI1, HIF3A, METTL21A, DACH2, HSPA4, DECR1, NRXN1, CCT8, PCSK1N, CAST, NXPH1, LRMDA, CIT, APP, HSPH1, GRIA3, MCF2L, ANXA5, IVD, MIA3, P4HA1, LDLRAD4, MYRFL, HTRA1, TAF7, CNTN4, RELL1, LUC7L, CCT3, GPHRB, CSPG5, SNRPN, RNF216, PMP22, FOS, EPHA6, NAA16, SLC7A5, CERT1, LIFR, MT3, EEF2, SLC60A2, PTPRJ, PPIL4, NFIB, EIF1, WSB1, GRIA4, MRPS6, PHF8, PGK1, DTWD2, FMNL3, MTSS2, AP2A2, MEGF11, IARS1, ZNF346, PPFIA2, FKBP4, TPM1, RPS6KA2, BABAM2, TSPYL2, GPR75-ASB3, CPLANE1, FAR2, LRRTM4, CLIC4, DOCK5, PRKAG2, RGN, CCT6A, NOVA1, SLC7A1, SLC6A11, PTPRT, SYN2, TUBA1B, GNG7, GRIA1, ZFPM2, ZBTB16, SUMO1, TCTN1, PHACTR3, DNAJA4, CENPP, BZW2, DCC, CADM2, ZNRF2, TAFA2, LRRC4C, SDK2, ANGEL1, RAB39A, NCALD, XKR4, MEST, BAG3, TUBA1A, DYNC1I1, NLGN4Y, SCG2, HSP90AB1, ETV5, PPP1R9A, MAP1A, CRPPA, SAMHD1, PDIA6, SQSTM1, NSRP1, DIPK1A, RIMS1, EMID1, HSPA1B, RANGAP1, DNAJA1, SUSD6, SCN9A, RALYL, AHSA1, UBE2D3, PRMT3, SMARCA1, ZEB2, PDGFRA, ARID5B, FAT3, PAIP2, SULF2, PDXK, AJAP1, CCT5, SLC44A5, RPL3, TNS1, NAA50, RPLP0, MRTFB, BANP, ST13, PCLO, GRM7, PLD5, ZNF83, PTGES3, TYW3, GALNT10, SRP14, SMYD3, TASOR, ANKRD36, KATNAL2, FMR1

Column: pnas.2300052120.sd15.xlsx-OL_I-GeneId
Caption: Dataset S15 (XLSX)  Click here for additional data file
Genes (436): DST, ANK3, GSN, PTPRZ1, ZNF638, RPL41, ENC1, DNAJC6, SLC22A15, IDS, PTPRD, GLUL, ERBIN, HSPA8, CD81, SLC44A1, SLC38A2, SLC1A3, GARNL3, CLMN, PRNP, FAM171A1, NDE1, ATP1B2, SYNJ2, LRP2, TMEM98, P2RX7, UNC79, TNS1, SCAPER, TSPAN7, CD22, ATP1A2, GNAS, RBM25, RNPC3, GATAD1, ABCA2, SLAIN1, FRMD5, ZNF652, CFL1, NPTN, ZKSCAN1, AGAP1, EEF1A1, DOP1A, TIMM23B, HNRNPDL, SLC1A2, HNRNPU, MARCHF1, RPL37A, CCNH, PDE1A, ZC3H13, FA2H, TUT4, MYRF, BMPR1B, NCKAP5, PCDH9, NINJ2, PRKN, TASOR, DLG2, CTTNBP2, MOG, ARGLU1, GNG7, SEPTIN4, EEF2, ZZZ3, DPYSL5, PEX5L, KLHL32, APP, DOCK9, ATP6V1B2, MAP7, PLEKHG3, MET, NUCB1, UBE2D3, HIP1R, KIAA0930, CTSD, DYSF, SLC5A11, PCSK6, GOLGB1, TMSB4X, TTLL7, NFASC, ITCH, CCP110, SERPINE2, ATP1A3, RPS21, MARCKS, RILPL1, SRCIN1, RHOBTB1, QKI, AKAP9, VPS35L, POLR2F, LRRC1, SVEP1, NUMA1, MYO9B, FAM228B, DPYD, PRRC2C, ENOX1, ARHGAP24, ITGA2, HSP90AA1, SH3TC2, PRR5L, MBP, PPP1R12B, NSD3, HSPD1, MRTFA, CLSTN2, TMTC2, HSPH1, ELMO1, DTNA, IWS1, CHD1L, NEK3, LSS, AOPEP, SPECC1, ITPRID2, RNF220, STARD9, PXK, CDC42BPB, LRRC63, GRID1, ATP5F1E, ANK2, RESF1, ATP6V0E2, PDE1C, SRRM2, MT3, PALM2AKAP2, NRXN3, SLF2, CCDC122, PREX2, ASPA, PPP1R16B, TMEM165, PEG3, GPC5, NFIA, DMD, MIB1, ITPR2, IL1RAPL1, SUB1, RPS27, LDB3, PREPL, GRAMD2B, RUFY2, CRYBG3, MAGI2, PLCL1, SRRM1, ZNF280D, NTRK2, AHI1, HSPA4, TJP1, APOE, TMEM63A, CLDN11, LIMCH1, JAKMIP2, AK5, AKAP6, BBS2, PACS2, SPOCK1, ANO4, PPIA, SEPTIN8, DNAJB6, ANKRD18A, SKP1, RASSF4, CLASP2, RGS4, MTUS1, SGK1, SSH2, TMTC4, BPTF, CNDP1, CDK5RAP2, ELOB, FKBP5, MVB12B, BEX1, ATP10B, LUC7L3, SARAF, USP54, AGTPBP1, TECPR2, SEC14L5, HIP1, KIF19, JAKMIP3, AMPD3, SERINC1, ELOVL5, MYO18A, LHFPL3, ARAP2, PHACTR3, ANKS1B, PTGES3, NKTR, PTK2, ABCA8, PPM1H, PPP1CB, PCNT, MARCHF6, HIBCH, PITPNC1, SELENOT, DIPK1A, GPM6A, EXOC6B, PIEZO2, ZC3H11A, CTNNB1, FAM124A, RYR3, PKM, MYO1E, CERCAM, PDE5A, TRIM2, DIP2C, GALNT6, CLU, SAMD12, YWHAG, MOBP, RHOB, AQP4, TMC7, TUBA1A, FMR1, PPP2R2B, L3MBTL4, P4HA1, SLC4A8, SOX6, DNAJA1, ATP1B1, PTPRK, SPARCL1, ARHGAP5, KCTD7, RAPGEF5, EVA1C, ALS2, RPL36, HPSE2, RAB40B, NALCN, ATP5ME, DMAC2L, MYO1D, GLDN, FXR1, MAML2, KIF6, SLC39A11, KIRREL3, SRSF11, SEM1, HSPA4L, ATP8A1, ACTB, RETREG1, TARS3, RPS28, SLC35F3, CPNE2, ARHGAP22, AGPAT4, COBL, TF, ATP2C1, YWHAB, ZDHHC11B, SLC24A2, PSAP, KIF13B, DOCK5, GJA1, NASP, ZDHHC20, PNN, TAFA5, DEPTOR, ADGRV1, CHN2, FRMD4B, ANKRD36C, DYNC1I1, OTUD7A, ZNF536, HDGFL3, WASHC4, APBB2, SHTN1, ADD1, PLD1, LRMDA, RNF130, NCBP3, ZBTB16, NHSL1, CALM3, SEMA4D, SHROOM4, TASOR2, ATP6V0C, PHLDB1, SLC4A4, KCNMB4, KCNH8, CPE, DAAM2, GPBP1, SH3GL3, PCDH15, SLC35D2, INSYN2B, LMF1, AFDN, ZFYVE16, IGSF11, BCL2L1, COX7C, CYTH1, UBE4B, PIP4K2A, IQGAP1, PRUNE2, REV1, CNP, HECW2, HMGB1, NICOL1, CCDC88A, CNTNAP4, RPL34, DOCK1, CHORDC1, ST18, PIK3C2B, SNAP25, CKB, ZNF708, DLG1, PSEN1, SEPTIN7, FAM13C, C10orf90, LAMA2, ZFAND5, DIPK2A, NCOA7, GAB1, BCAS3, ENOSF1, CALM2, ARHGAP21, OSBP2, FOLH1, RPL35A, YWHAE, CBX5, NKAIN2, VCAN, FTL, HSP90AB1, COL5A3, MICAL3, SNX29, BMERB1, DSCAML1, CST3, PLEKHH1, ANLN, RALGPS1, RPL15, ZMYND8, PTGDS, TOMM20, CTNNA3, EIF1AX, SLCO3A1, ECPAS, PLAAT3, NDUFA13, TTLL11, PPP2CA, CRYAB, RELCH, PDE8A, TMEM144, KNOP1, CERT1, PRKCA, CDK18, IQCJ-SCHIP1, NKAIN3, YWHAZ, CXCL14, DOCK3, HNRNPK

Column: pnas.2300052120.sd15.xlsx-OL_II-GeneId
Caption: Dataset S15 (XLSX)  Click here for additional data file
Genes (71): EYS, HIBCH, FXR1, ADGRL3, HSPD1, C1S, HDAC9, TANK, HSP90AA1, MIB1, ERRFI1, PTGES3, GRID2, CHST15, AHCYL2, PTN, LRP1B, BLVRB, MOB4, ELL2, ATP1A2, COL18A1, BCL6, MAN2A1, BACE2, HMGN3, SLC6A1, TTN, NAMPT, HSPH1, KDM1B, BOC, SERPINH1, OLFML2A, SLIT2, ELOVL5, GOLGA8B, DNAJB6, CLYBL, ABHD3, PLCG2, WSB1, EEF1G, STXBP6, CHORDC1, FBXL4, P4HA1, DDR2, OSBPL1A, PLP1, ADAMTS9, GPBP1, GUCY1A1, CD9, KCNT2, LINGO2, STAT3, NCALD, GPC5, PDE7A, FSTL1, ZBTB16, C8orf34, APP, ZC2HC1A, HMGB1, NID2, IL1RAPL1, POU6F2, SORBS1, UBE2D3

Column: pnas.2300052120.sd13.xlsx-OL_I-GeneId
Caption: Dataset S13 (XLSX)  Click here for additional data file
Genes (1485): CCDC7, AHCYL2, LRRTM2, HSPB1, SLC38A1, BCL6, UNC5C, ARHGEF4, OLFM1, ASTN1, KIF1B, PHACTR4, SH3BGR, BRINP2, DOP1A, MSI2, ACACA, UBE2E2, PRH1, CALM1, CRADD, CFL1, TMCC1, PTOV1, GRIK1, COL5A2, IGSF11, SKIL, FAM149A, RAPGEF2, PRXL2A, FAIM2, FUT9, SLC5A3, CCPG1, DLG2, GUK1, SAT1, RANBP2, KIDINS220, BEX3, BAALC, PPP3CA, BBS2, CDH13, C2CD5, STON2, CNTNAP5, ADCY2, LPIN2, ATP6V0E2, SENP7, GRIP1, EFCAB13, SQSTM1, SKIC3, STK33, NASP, BMP2K, FLRT2, MORF4L1, BRD2, P4HA1, ITGA1, COX6B1, ARL8B, BICD1, BID, TANC1, MAPK8, DDX6, RAPGEF6, LSAMP, CENPC, TSHZ1, CEBPZ, ZHX1, RPS2, CCNI, PIBF1, UBA52, CREB5, GRIA2, EPB41, VPS13C, PDE3A, ITPRID2, CTBP2, RERG, STK40, SPECC1L, TOB2, KCNIP4, ST3GAL3, CSMD3, BNIP3L, ARPP21, IL18, PMVK, ST7, LIMCH1, CAMKMT, DUSP16, ENGASE, LHFPL2, RPL34, ABCA9, DENND4A, DNAAF9, COL1A2, PPP2CA, RBMX, CLDND1, SPAG16, PSMA7, HSPA9, RABGAP1, UBR2, RDX, YWHAE, DSCAML1, HSPA1B, NRIP1, RPL10, STIP1, SUB1, MKNK2, CDH12, XYLT1, TTC17, SYNDIG1, DEAF1, TUBB4A, ALDH1A1, FBXO31, RAI2, ZC3H7B, MORC4, SPATS2L, DNAJC5, TACC1, USP9X, SLC6A1, GALNTL6, NTNG1, CSGALNACT1, MCF2L, WNT5B, ADGRL3, KIAA1328, ACTB, COL5A3, RPS29, NEDD4L, EIF1, CDH20, JAM3, ATP5F1B, ADGRV1, PPP2CB, PNN, PLPPR1, RHOB, PPP6R3, UNC80, CADM2, RFTN2, LASP1, VIM, SLC1A3, LINGO2, USPL1, CLTA, SGCE, APOE, RPS6, ATP5MG, HIPK1, LONRF1, MSN, HSPA6, VDAC1, TMA7, PREPL, TMEM108, GIPC2, RIC1, PJA2, PHF10, ACVR1, SKP1, SVIL, TNRC6B, DSTN, SPECC1, MPDZ, JUN, TASOR, ARHGEF10, CNTNAP4, LRBA, OPCML, PLP1, CSTPP1, HSPE1, CHD7, HIBCH, DNAJB4, SEM1, GAP43, TERF2IP, FAM171A1, CMSS1, CLEC16A, RYK, JUND, MAPK4, DISC1, SORL1, THRA, RABGEF1, PTGDS, RBFOX2, HSPA8, NCKAP5, KCNK2, RPS27, EIF5, STXBP5, NTM, SLC13A3, CBR4, DMD, ACTN4, PGAP1, RPL18A, RPL13A, GRIA1, AK3, SLC39A11, CASTOR2, TENT4B, IDS, ARMCX5-GPRASP2, ERC2, SLC38A2, PRKCA, GNAL, CCSER1, FIGN, CNTN5, CCT5, RPL8, ACSL3, YWHAG, SYT11, PCDH15, ETV5, ADAM9, ALCAM, TOP1, ZC3H15, CEMIP, MTUS2, FTL, SPSB1, WLS, BACE2, PRKN, CCNY, PIK3R1, SGK1, HSPD1, OTUD7A, NR4A1, HPRT1, EPHA7, PEAK1, HIVEP3, LGI1, SH3BP5, BCAS1, ALG14, RFX4, RSRP1, CTDSPL, PEG10, SYTL4, HMGB1, HYCC2, HS6ST3, CRLF3, PRKG1, SLC7A2, RPLP2, SLC25A12, OSBPL1A, RASSF8, MBNL2, EIF4G3, PDE3B, DGKE, NDRG4, CHN1, PRDX2, CTNND2, CCT2, ZBTB7A, KCNB2, LHFPL3, MLF2, ADARB2, ATP6V1E1, TNRC6A, PDZRN4, WASF3, MARCHF6, CBFB, SPOCK3, RNF10, SLC9A9, PEA15, RPS23, CCDC81, DLGAP2, SCN1A, REPS1, RPS3, CPE, UTP23, PPP1CB, PTMA, TTC7A, ZNF292, CTNNB1, MRPL18, RPS24, CCT6A, UPF3A, RELCH, ATP5PF, RAB6B, HELZ, PTPN13, FTH1, SCD5, RPL15, THY1, NDUFS5, TLN1, RANBP17, AEBP1, BEX1, NAA50, AKAP7, SMAD1, GARNL3, RPL37A, UBE2H, SLCO1C1, DNAJB6, RPL23A, LUZP2, KCNAB1, PRPSAP1, ATP13A3, PKM, CACYBP, AIMP1, ALDH1A2, PAMR1, COX5B, NAALADL2, COXFA4, PLCB1, UCHL1, SFXN5, RPL32, THRB, DISP1, COX4I1, SRGAP3, H3-3A, ARL6IP1, TMEM117, GABARAPL2, PPP1R9A, PPA2, SDK1, RPS9, TRPS1, TMSB10, EML6, SDCCAG8, ATP6V0C, COMMD10, DPP6, IPO7, GABARAP, ERBB4, HPSE2, CHST15, SIRT2, PRDX1, LARP4, PCLO, GRIK4, AGBL4, FMN2, TFDP2, USP24, OAZ1, NBL1, APOD, NFKBIZ, WDPCP, STAT3, ZNF106, CARS1, ZHX3, POU2F2, DAB1, LINC02798, YPEL3, BAG3, LRRC7, NALF1, MAGI2, PRLR, EDA, SORBS1, CADPS, PHKB, RPL36, LRRC23, PNLDC1, DPP10, GNA14, RYR2, ATF2, SMARCC1, RORB, CLASP2, MCU, KIF13A, MARCKSL1, ATXN7L3B, PPIP5K2, FCHSD2, FIP1L1, CRYAB, ATM, PAPOLA, PARP8, GAPDH, PPFIA2, ASCC3, BRWD3, TSPAN7, SLC7A11, NRG3, ARL5A, DKK3, RPS3A, CCT8, CDH2, ANKRD44, FNBP4, CYLD, IL1RAPL1, NECAB1, AKAP11, RAD51B, SLCO1A2, RPL3, LRRFIP1, PTPA, RNMT, UGP2, APOLD1, HNRNPDL, NCAM2, UBE2D3, DNAJB1, GAB2, NAPB, TDRD3, ZNF521, RPL30, SUMO1, AKAP12, MBOAT7, ASAP2, SPP1, FBXW7, HUNK, HSP90AA1, TAFA1, TBC1D22A, MERTK, SRP14, SERINC3, RPS7, CRIM1, PDE1C, OXR1, TET2, CERS6, ENC1, ITGAV, WDR17, KCNMA1, TRIM69, GABARAPL1, UBE3A, ATP1B3, IGF2R, NR2F1, TASOR2, BACH2, KANK1, ATXN10, CCK, ANKRD36C, TOMM7, MECP2, KIAA0232, EHBP1, RETREG1, NKAIN3, TTC28, NKRF, TTC39B, RTN3, KAZN, CHRM3, YWHAB, PURA, CABLES1, EPHB1, SHISA6, ITM2C, GPHRB, SCD, EIF4G2, LDLRAD4, RBM33, DNER, PLPP1, TRA2B, TMEM14B, ELL2, ZFAND5, COPA, SEPTIN2, PRKAG2, SERF2, RASGRF2, NUFIP2, IRF2BP2, KLHL32, RPL26, TCF4, SYNGR1, CBX5, FRMD4A, RPL17, TSPYL2, C17orf67, ARMC8, EIF4E, NELL1, TMPRSS9, TMEM178B, SCMH1, PAIP2, AGAP3, DPYSL2, ROBO2, CACNB2, SCFD1, SLC2A12, GFM2, ADD1, YWHAQ, TANK, ZEB1, UBXN2A, SSBP3, SNAP23, ATP6V1G1, RPS12, LONRF2, PHACTR2, PTPRG, MRPS6, CAMK2D, CASK, SEPTIN11, PNRC1, DYNLL1, PLXNA4, TARS1, PREX1, CPEB2, LRRTM4, SELENOW, CDH10, SEPTIN7, MYOF, SBF2, CRB1, PLEKHA5, FOXN3, RNASEK, PNMA2, SHTN1, CHIC2, GALNT18, HSPH1, BLCAP, AOPEP, POR, GPR158, CD59, ARPP19, SNTG1, TUG1, ADAM17, NKTR, CNTN4, ATP13A4, SGCZ, ATP6V1B2, GNAS, TPI1, EIF1B, FXYD6, PDP1, SLC9D1, PCDH7, CTNNAL1, ELOB, NAV1, GPR75-ASB3, SCFD2, EYA1, NID1, FBXL7, PATJ, NUDT9, B3GLCT, HNRNPK, YY1, CDH9, VAPA, GNPTAB, UNC79, DDR2, TNS3, RGS12, LMO4, DNAJC7, CCT3, CNP, TMEM123, NR3C2, CUL1, ATP5MJ, PARD3, PCMT1, PLCG2, ELOVL5, MYO9B, ZFAND2A, RPL11, NBEA, SRRM2, DYNLL2, SPRED1, BCAS3, SRGAP2, KTN1, RPL6, SPON1, RAC1, RHOA, PSAP, KCNT2, SPTAN1, GRAMD2B, BMAL1, BAZ2A, SLC25A37, SH3GL2, SERINC1, PPFIBP1, KIAA1217, RBMS3, ITFG1, TAF15, AUTS2, TSPAN5, ATP5ME, CPQ, TECR, PGRMC1, ZSWIM5, NUDC, TCEAL4, AKT3, TRPC4AP, NDFIP2, MDH1, HSPA5, PLD5, GAREM1, GRK3, MORF4L2, PHACTR3, GRM5, RPS14, MT3, TBC1D8, NAV3, RGS20, SIK2, ATP5F1E, XKR4, TLE4, DOCK4, MCF2L2, APPL2, GRID2, ACAP2, TRIO, ELAVL4, TOM1L2, PLCH1, CREM, NRG2, SOBP, STARD3, YWHAH, ARHGAP31, PAG1, TCF7L2, TJP1, ARB2A, NDUFS1, SEC62, PDE5A, GABRB1, SUGT1, AHSA1, ABLIM1, LRRC3B, ROCK2, NLGN4Y, CACNA1A, SLC44A5, PPP1R15A, MAFF, GPBP1, UGGT2, COX6C, RANGAP1, CBLB, ATP6V0A1, PCDH9, ZNF83, PTPN4, DOCK9, NRGN, HIVEP2, SUPT3H, NAPG, STMN1, TTYH1, ADAMTS17, FHOD3, ARHGAP12, ANAPC16, RBM25, GPN1, OPA1, ARL6IP5, GALNT13, RBM26, DCLK2, CHST11, SCG5, ACSL4, FXR1, TENT5A, ERRFI1, WWOX, GBE1, FOXP2, DDAH1, ANK2, PKP2, GRK5, SMURF2, PCNP, ATP2C1, DPF3, HECTD2, PTGES3, GLS, AZIN1, EXOC6, TCP1, KANSL1L, TAFA2, RPL24, NRCAM, RPS28, TENM3, ANTXR1, NHSL2, WDR82, UQCR10, GLI3, NDUFC2, CYRIB, CCND2, FGFR1OP2, CAMK2N1, SARNP, DTNA, PDCD6, EID1, OSBPL6, ENO2, ATP1B2, HSD17B12, DLC1, PTPRE, WBP2, FUT8, UBE2W, UBQLN1, CLK1, ARHGEF26, AIG1, HIP1, GPSM2, NRXN3, PCDH11X, HSPA1A, EEF2, LRRN1, PACS1, MSRA, MRTFA, PTP4A2, MOB4, KCNIP1, KIAA0319L, NR4A3, UACA, BICC1, DSCAM, HNRNPF, RFX7, NDUFA13, NXN, JAKMIP2, TUBB2A, UST, TAF7, CPLANE1, TEAD1, G3BP1, ASPH, DOCK1, STPG4, PCBP1, RPL38, SSH2, SOD1, SRRM4, PLPP3, CDH4, RPS27A, FAT1, HINT1, RPL14, SATB1, STK39, PTMS, FRMPD4, FUS, PCCA, RGS4, ADGRL2, PIK3C2A, RRAS2, SLC35D4, YARS1, TNR, BRINP1, ASIC2, PEBP1, ZSWIM6, SET, ST6GALNAC3, NUDT4, IFRD1, BRAF, DDX24, KCNC2, HECW1, FAM3C, POLR2F, FBXL14, MBD5, EEF1G, RNF213, CHKA, MED12L, YLPM1, SLC24A3, PABPC1, EIF3J, BEX2, TMTC1, ZNF98, GPATCH8, ATP1A3, SGCD, PTPRT, HSP90AB1, AKAP6, FGF14, AKAP13, COBL, PRDM6, KIZ, NDUFB2, SLC35F1, SOD2, EXOC4, NLGN4X, MAPK10, SESTD1, DNAJA1, RAB14, NTRK3, HCN1, ADK, APP, ZNF609, TUBA1B, CALM2, ZNF24, WRN, SEMA6D, SHISA9, HAUS2, TBPL1, GOLGA8A, ZNF655, KLHL25, OPHN1, MAN2A1, DLGAP1, FHIT, CAMK2A, ADCY5, PRNP, BRD4, MRTFB, PLEKHA1, FAM184A, TUBA1A, PRKD2, SLC1A2, CAPZB, CYCS, COL12A1, CXCL14, APLP1, ABHD2, WAC, PTPRZ1, DDX3Y, REV3L, DENND4C, TPM1, TPD52L1, PPP1CC, NFAT5, FNDC3B, GRID1, LRMDA, MAP3K5, NTRK2, ATP9B, ITPR1, BPTF, ZC3H13, GHR, NOL4, SLC22A3, DNAJB2, YWHAZ, CNTNAP2, CCT4, CHSY3, DNAJA4, NCKAP1, POU2F1, FAU, TRIM9, MIF, NEFL, RPS15, EIF2S2, SLC7A5, NBEAL1, RPS10, KAT2B, MTPN, SELENOT, IARS1, TENM2, ZNF385D, NFKB1, AP5M1, PTN, TXNRD1, SASH1, MPPED2, GNAO1, CLIC4, CPED1, MAP7, TCF7L1, PTPRM, KIF26B, FAF1, CGAS, ARHGAP29, EXOSC6, NUAK1, CLDN11, STXBP1, ANKHD1, GRIK2, PRKCB, RPS18, NCALD, FKBP4, DYM, PON2, HNRNPU, INVS, N4BP2L2, MYO6, LIPA, NLGN1, GMDS, RYBP, XPR1, ULK4, ST8SIA1, ATP8A2, PPIA, VSNL1, CA10, SRP9, ZFYVE16, ATF7IP2, NCOA6, NPAS3, ARHGAP6, DAB2, CSMD1, STEAP2, CHLSN, QDPR, JARID2, PREX2, CACNA1C, SLC39A10, APBB2, PDE8B, MEIS2, ILRUN, LRP1B, PDE4B, GPX4, PALM2AKAP2, RIMS1, CCDC59, GPHN, HERC4, NFIL3, AHCTF1, NCEH1, H3-3B, SLBP, GPHRA, GOLGA3, SAMTOR, CLSTN1, MCC, ZNF706, MGAT4C, CFH, RNF130, KIRREL3, FNIP1, ZNF516, KLF12, KAT6B, PCBP2, STMN2, ARID1A, ANK3, VAMP2, PTPRN2, ANKDD1A, ADGRB3, ANKRD36, HNRNPA2B1, ZNF800, CTBP1, SHROOM3, CRY1, CEP85L, DIP2C, TXNIP, COLEC12, ATP5MK, EIF4A1, EIF4A2, PELI2, RPS19, HSPA4, ERI3, CALM3, RORA, TCEAL9, TGFBR2, ENOX1, PLCB4, AP3S1, SYNE2, CREG2, ANO6, RTN4, PTPRO, VCAN, SPARCL1, CHL1, MYT1L, INPP4B, BMPR1B, NUMB, EFR3B, UBAP1, BASP1, MXI1, ADD3, YIPF4, NRF1, FRY, SOX6, HSPA4L, PRRC2B, BNC2, GATM, FGF12, CCDC144A, EPN2, PNISR, ZFAND3, RAD50, FOS, NAMPT, NRXN1, ANXA5, BCL2, NFIB, CCDC148, SCARB2, TLN2, ABI3BP, TOX, ARHGAP10, AHNAK, FOXP1, TRIM26, CAB39L, FAT3, HDAC8, C1orf21, TXNL1, ABHD3, RPLP1, NCAM1, BEX4, ZNF827, LHFPL6, SEZ6L, RPL35, SCG3, CHD9, LPP, CWF19L2, NDFIP1, ATP1A2, NUCKS1, TSPYL1, ATP5MC3, GABRA2, CARMIL1, LRRC4C, TSPYL4, ST13, SEMA3C, RPL28, RIMS2, DNTTIP2, SPATA6, GPD2, ZFHX4, THSD7A, CNNM2, PLEKHH2, TMEFF2, BRINP3, ESRRG, RBFOX1, SAMD4A, GPC5, ENSA, ZNF804A, MAGI1, ZNF532, BMERB1, SCLT1, RNF216, RPL21, BANP, ZNF608, ABCA8, MAP4K3, RPL35A, SDK2, PGK1, GKAP1, RPL41, GDAP1, LAMA2, REEP5, MTURN, DOCK3, LIFR, RPL7A, RSRC2, RNF11, CNN3, MAP1B, RPRD2, APTX, GRM7, ANKS1B, CHORDC1, CLTC, MAP3K20, TRAPPC9, NEO1, KHDRBS3, KCTD8, SMYD3, TMEM132B, PLOD1, SCAF4, DGKG, DCAF5, ARHGAP24, PCNX2, BMS1, RTN1, GABRG3, PWWP3A, UQCRH, MAP1A, FGD6, RPL9, KHDRBS1, TSC22D2, SNX3, CDC14B, JAK2, CHD2, PPID, SUMF1, TMEM132D, SCAF11, SORCS3, MID1, UBB, SETD5, CPNE8, NALCN, PITPNC1, SUMO2, TOMM20, EEF1A1, RPL39, SORBS2, TAFA5, RPL19, MLLT10, ATP2B1, CTTNBP2, ETF1, IGF2BP2, NXPH1, PRKAR1B, PRDM2, FGFR1, CCDC171, NEK1, RNF169, MTSS1, CHPT1, RYR3, SLC8A1, PCDH11Y, MMP16, LRP6, DSEL, USF3, RGS7, XPO1, RGL1, PDE7B, GPM6A, FSTL5, FGGY, ITIH5, ZNF483, MRPS28, KDM5A, SDC2, CLIP1, ASTN2, RALGPS1, PDE7A, ANO4, FBN1, KLC1, PLEKHA2, FARS2, VWA8, PLOD2, FRMD4B, SYNPR, MBOAT2, RPS21, SCAPER, GOLGA8B, SHC3, FSTL1, ANKRD36B, AGAP1, NHSL1, PPP2R2B, SLC4A1AP, HERC1, DCC, RAP1B, SERPINH1, TMSB4X, PRKAR1A, SNCA, NGRN, ARID5B, PARK7, SOX5, FAM13A, MIB1, HSP90B1, COX6A1, GLUL, RBMS1, GRM3, GAS7, SKI, WSB1, GDI1, FAM135A, NAP1L1, EPS8, TPD52, GFPT2, RPS6KA2, WDFY3, METTL21A, ZNRF3, RPL18, COX7C, BSCL2, COL4A5, MTCH1, PKP4, UBC, TMEM232, SLC4A4, DOCK7, BIN1, MACROD2, KCNMB2, RBPMS, SNAP25, NMT1, ATP6V1C1, NICOL1, ARF1, MMD2, SESN3, MAN1A1, CAP2, NAA16, EPHA6, EPB41L3, PFN2, ZBTB20, METTL15, RPS8, ASB3, TLE5, PPP3R1, ZC3HAV1, TENM4, SRSF11, RPS25, RPL13, ATP8A1, POLR2J3, RPS13, LONRF3, PLA2R1, HTRA1, MICU2, TNIK, DIXDC1, SARAF, NOP58, NUCB1, SRP19, CADM1, SLC3A2, ZFP36L1, CERT1, ATP10B, MEST, SRRM1, MYO10, EIF1AX, SYNM, ZIC1, FNBP1, RPL37, TRAK1, PGM2L1, SV2B, RPL36A, TPT1, PEG3, GLUD1, RPL29, KCND2, UBE2B, CTNNA2, CDC50A, CTSD, NPTN, CLU

Column: pnas.2300052120.sd13.xlsx-Neu_NTNG2-GeneId
Caption: Dataset S13 (XLSX)  Click here for additional data file
Genes (6): SDHAF4, GAS6, HDGFL2, FAIM2, VBP1, BRPF3
